Gene lists read by software from the paper's tables and supplementary files (Rummagene). Names were converted to human gene symbols, whatever the organism studied; row order is not kept.

Genes (9): AK2, ANXA4, CSNK1D, DHX37, HNRNPA2B1, KANTR, PKM, SREK1, SRSF6
Column: mmc1.xlsx-Sheet1-Unnamed_2
Caption: Supplementary material

Paper: PMC10624585
